Paper: PMC11416257
Source: Rummagene, which extracts columns of genes from supplementary tables. Genes are given as human symbols even where the study used another organism, and not in the table's order.

Column: main.nxml-Table_7-Sub-criteria; main.nxml-Table_8-Unnamed_0
Genes (10): C3 C4A PLAC8 C12orf57 C6 SUPT20H C2 C9 C5 C7
